Source: Rummagene, which extracts columns of genes from supplementary tables. Genes are given as human symbols even where the study used another organism, and not in the table's order.

Genes (5): LBR ADCY10 IL13 IL10 IL5
Column: v1.xml-Table_II-Stimulant

Paper: PMC11956522
